Paper: PMC5390606
Gene lists read by software from the paper's tables and supplementary files (Rummagene). Names were converted to human gene symbols, whatever the organism studied; row order is not kept.

Column: BMRI2017-2954351.nxml--Gene_names
Caption: gene names for concise presentation, while keeping the list of our labeling as in **Table 2**  Numerical labelling of the 14 genesCCNA1CCNB1CCND1CCNE1CDH1CDT1CDKN1BCDK1CDK2CDK4CDK6TP53GMNNSKP2
Genes (14): CCNA1, CCNB1, CCND1, CCNE1, CDH1, CDK1, CDK2, CDK4, CDK6, CDKN1B, CDT1, GMNN, SKP2, TP53
